Source: Rummagene, which extracts columns of genes from supplementary tables. Genes are given as human symbols even where the study used another organism, and not in the table's order.

Genes (8): ABCB1 DHFR ATIC MTHFR RFC1 TYMS GGH FPGS
Column: 1741-7015-11-17.nxml--Factors
Caption: with increased or decreased drug response and the major findings are summarized in Table **4**  Summary of genetic biomarkers of response to MTX and other DMARDsSERFC1ABCB1ABCC1-4/ABCG2GGHFPGSTYMSDHFRATICMTHFRPolygenic combinations

Paper: PMC3606422
